Paper: PMC11247108
Gene lists read by software from the paper's tables and supplementary files (Rummagene). Names were converted to human gene symbols, whatever the organism studied; row order is not kept.

Column: PSP4-13-1117.nxml-TABLE_3-CYP_substrate
Genes (5): CYP1A2, CYP2C19, CYP2C9, CYP3A4, CYP3A5
